Paper: PMC9314279
Source: Rummagene, which extracts columns of genes from supplementary tables. Genes are given as human symbols even where the study used another organism, and not in the table's order.

Column: 18_2022_4409_MOESM4_ESM.xlsx-complex_proteins-Gene_names
Caption: Supplementary file4 (DOCX 16 KB)
Genes (5): ATP1A3 ATP1B2 KCNB1 KCNV2 RS1

Column: 18_2022_4409_MOESM6_ESM.docx-0-Antibody
Caption: Supplementary file6 (DOCX 14 KB)
Genes (5): ATP1A1 ATP1A3 ATP1B2 KCNB1 KCNV2
